Source: Rummagene, which extracts columns of genes from supplementary tables. Genes are given as human symbols even where the study used another organism, and not in the table's order.

Genes (8): MMP7 LOXL2 S100A4 ICAM1 CHI3L1 SPP1 SFTPA1 MUC1
Column: biomedicines-11-02796.nxml--Biomarker

Paper: PMC10604739
